Paper: PMC11468067
Gene lists read by software from the paper's tables and supplementary files (Rummagene). Names were converted to human gene symbols, whatever the organism studied; row order is not kept.

Column: pr4c00268_si_002.xlsx-Band_1-T_Gene_name
Genes (10): A2M, COL1A1, COL1A2, CPS1, CST1, FN1, GSX2, LYZ, PIP, TTN

Column: pr4c00268_si_002.xlsx-Band_2-T_Gene_name
Genes (58): A2M, ALB, ALDOA, AMBP, APOB, APOD, ASPNAT, ATP5F1A, ATRN, AZGP1, BLMH, C3, C4A, C4B, C4BPA, CASP14, CFH, CFHR1, CFL1, CLU, COL1A1, COL1A2, CP, CST1, CST2, CSTA, DCD, DSG1, DSP, DZIP1, ECM1, ENO1, FLG2, FN1, GAPDH, GGCT, H4C1, HRNR, ITIH1, ITIH2, JUP, KLKB1, LPA, LYZ, NOTCH3, PFN1, PIGR, PIP, PKP1, PLG, PZP, S100A7, S100A8, S100A9, SHROOM3, TF, TGM3, ZG16B

Column: pr4c00268_si_002.xlsx-Band_3-T_Gene_name
Genes (52): A2M, ALB, ALMS1, AMBP, APOA1, APOB, APOD, ATP5F1A, ATRN, C3, C4A, C4B, C4BPA, C5, CASP14, CFH, CFHR1, COL1A1, COL1A2, CP, CST1, CST2, DCD, DSG1, F2, F5, FLG2, FN1, GAPDH, H4C1, HRNR, ITIH1, ITIH2, KLKB1, LPA, LYZ, NOTCH3, PFN1, PIGR, PIP, PLG, PRG4, PZP, S100A7, S100A8, S100A9, SERPINA1, SERPINF2, TF, THBS1, TNXB, ZG16B

Column: pr4c00268_si_002.xlsx-Band_4-T_Gene_name
Genes (47): A2M, ALB, APOB, ARG1, ATP5F1A, C3, C4A, C4B, C4BPA, CASP14, CFH, CFHR1, COL1A1, COL1A2, CP, CPS1, CST1, CST2, DCD, DSP, DZIP1, ECM1, ENO1, FLG2, FN1, GAPDH, H4C1, HRNR, ITIH1, ITIH2, JCHAIN, JUP, LPA, LYZ, NOTCH3, PFN1, PIGR, PIP, PLG, PZP, S100A7, S100A8, S100A9, TF, THBS1, TNRC18, TNXB

Column: pr4c00268_si_002.xlsx-Band_6-T_Gene_name
Genes (51): A2M, ALB, AMBP, APOB, ATP5F1A, ATP5F1B, C1R, C1RL, C1S, C3, C4A, C4B, C6, C7, CFB, COL1A1, COL1A2, CP, CRTAC1, CST1, CST2, DSC1, DSG1, DSP, DZIP1, F13B, F2, FBLN1, FGG, FLG, FLG2, GAPDH, GSN, H4C1, HPX, IGFALS, ITIH2, ITIH4, LYZ, NOTCH3, PFN1, PIGR, PIP, PLG, PZP, S100A7, S100A8, SERPINC1, SERPINF2, SERPING1, TF

Column: pr4c00268_si_002.xlsx-Band_7-T_Gene_name
Genes (71): A1BG, A2M, ALB, AMBP, APOA1, APOB, ATP5F1A, BTD, C1R, C1RL, C2, C3, C4A, C4B, C4BPA, C5, C7, C8A, C9, CFH, CLU, COL1A1, COL1A2, CP, CPN2, CST1, CST2, DBH, DCD, DSG1, DZIP1, ECM1, ENO1, F11, F12, F13A1, F2, FBLN1, FLG2, GAPDH, GPLD1, GSN, H4C1, HABP2, HPX, HRG, HRNR, IGFALS, ITIH1, ITIH2, ITIH4, LGALS3BP, LUM, LYZ, NACA, NOTCH3, PFN1, PGLYRP2, PLG, POSTN, PROS1, PZP, S100A8, S100A9, SERPINA1, SERPINA3, SERPINC1, SERPIND1, SERPINF2, TF, VTN

Column: pr4c00268_si_002.xlsx-Band_8-T_Gene_name
Genes (88): A1BG, A2M, AGT, AHSG, ALB, AMBP, ANKHD1, APOB, APOH, ASPRV1, ATP5F1A, C1RL, C2, C3, C4A, C4B, C4BPA, C5, C6, C7, C8A, C8B, CASP14, CFB, CFH, CKAP4, CLTC, CLU, COL1A1, COL1A2, CP, CST1, CST2, DCD, DSG1, DSP, DZIP1, EEF2, ENO1, FCGBP, FLG, FLG2, FN1, GC, GSN, H4C1, HBA1, HNRNPU, HPX, HRG, HRNR, ITIH1, ITIH2, ITIH4, KNG1, LCAT, LGALS3BP, LMNA, LYZ, MASP1, MAST4, NCCRP1, NOTCH3, PFN1, PGLYRP2, PLG, POF1B, PRDX1, PRDX2, PROS1, PZP, RPS8, S100A8, S100A9, SERPINA1, SERPINA3, SERPINA4, SERPINA6, SERPINB3, SERPINC1, SERPINF2, SERPING1, SHROOM3, TF, TGFBI, TGM3, TTN, VTN

Column: pr4c00268_si_002.xlsx-Band_9-T_Gene_name
Genes (74): A2M, AGT, AHSG, ALB, ALMS1, AMBP, ANKHD1, APOB, APOH, AZGP1, C1R, C1S, C3, C4A, C4B, C4BPA, C4BPB, C8A, C8B, C9, CARD9, CFHR4, CFI, CFP, COL14A1, COL1A1, COL1A2, CP, CPB2, CXorf49, DCD, F12, FCGBP, FGB, FGG, FLG2, GC, GSN, HP, HPX, HRG, HRNR, INTS12, ITIH1, ITIH2, ITIH4, KLKB1, KNG1, LRG1, LRRC46, LYZ, MASP1, MAST4, NOTCH3, ORM1, ORM2, PGLYRP2, PLG, PON1, PZP, SERPINA1, SERPINA3, SERPINA4, SERPINA5, SERPINA7, SERPINC1, SERPIND1, SERPINF1, SERPINF2, SHROOM3, TF, TNXB, TTN, VTN

Column: pr4c00268_si_002.xlsx-Band_10-T_Gene_name
Genes (84): A1BG, A2M, AGT, AHSG, ALB, ALDOA, ANKHD1, APOA1, APOA4, APOB, APOH, APOL1, ATP5F1A, AZGP1, C1RL, C1S, C3, C4A, C4B, C4BPA, C4BPB, C8A, C8B, C9, CD5L, CFH, CFHR1, CFHR4, CLU, COL1A1, COL1A2, CP, CPN1, CPS1, CST1, CST2, DCD, DSG1, DZIP1, ENO1, F12, F2, F5, FCGBP, FGB, FLG2, FLNA, FN1, GAPDH, GC, GGH, GSN, H4C1, HP, HPR, HRG, HRNR, ITIH1, ITIH2, ITIH4, JCHAIN, KLKB1, KNG1, LRG1, LYZ, MASP1, MUC5B, NOTCH3, ORM1, ORM2, PFN1, PGK1, PHLDB3, PON1, PZP, S100A8, S100A9, SERPINA1, SERPINA3, SERPINA6, SHBG, TF, TNRC18, VTN

Column: pr4c00268_si_002.xlsx-Band_11-T_Gene_name
Genes (177): A2M, ACTR2, AHNAK, AHSG, ALB, ALDH2, ALDH3A1, ALDOA, ANXA1, APOA1, APOB, ARPC4, ASPRV1, ATP5F1A, ATP5F1B, ATP6V1A, AZGP1, BLMH, C1R, C1RL, C1S, C3, C4A, C4B, C8B, CALML5, CAPZA1, CASP14, CCT2, CCT5, CCT6A, CDSN, CFH, CFHR1, CFI, CFL1, CLIC1, CLTC, CLU, COL1A1, COL1A2, CP, CPS1, CST1, CST2, CSTA, CSTB, DCD, DSC1, DSC3, DSG1, DSP, DYNC1H1, EEF1B2, EEF1G, EEF2, EIF4A1, ENO1, EPPK1, ERH, EVPL, EZR, F2, FABP5, FCN2, FGB, FLG, FLG2, FLNA, FLNB, FN1, GAPDH, GGCT, GLUL, GSDMA, GSN, GSTP1, GSX2, H1-5, H4C1, HAL, HMGCS1, HNRNPA2B1, HNRNPM, HP, HPR, HRG, HSP90AA1, HSP90AB1, HSPA5, HSPA8, HSPB1, IDE, ITIH1, ITIH2, ITIH4, IVL, JCHAIN, JUP, KLKB1, KNG1, LDHA, LGALS7, LMNA, LYZ, MAST4, MYH9, MYL6, NAMPT, NARS1, NCCRP1, NDRG2, NPM1, NUCLEOLIN, NUDT5, P4HB, PA2G4, PDIA3, PFN1, PGD, PGK1, PHLDB3, PKM, PKP3, PLEC, PLG, POF1B, PPIA, PPL, PRDX1, PRDX2, PROS1, PSMA5, PTMA, RAB7A, RACK1, RAN, RNH1, RPL12, RPL13, RPL14, RPL18, RPL22, RPL23A, RPL3, RPL31, RPL4, RPL6, RPL9, RPLP1, RPLP2, RPS19, RPS21, RPS3, RPS7, RPS8, S100A8, SBSN, SDR16C5, SERPINA1, SERPINB3, SERPINB4, SERPINB5, SFN, TAGLN2, TCP1, TF, TKT, TPI1, TPPP3, TREX2, TRIM29, TUBA4A, UBA1, VCP, YWHAG, YWHAZ

Column: pr4c00268_si_002.xlsx-Band_12-T_Gene_name
Genes (54): A2M, AGT, AHSG, ALB, APOB, APOD, APOE, APOL1, ATP5F1A, C1QB, C1R, C1RL, C3, C4A, C4B, CFB, CFH, CFHR1, CFI, CLU, COL1A1, COL1A2, COL8A2, CP, CST1, CST2, DCD, DZIP1, EIF3B, F2, FCN2, FCN3, FLG2, FLNA, FN1, GAPDH, GSN, H4C1, HGFAC, HP, HPR, HPX, HRG, ITIH2, ITIH4, JCHAIN, KLKB1, KNG1, LYZ, PFN1, PLG, S100A8, SERPINA1, TF

Column: pr4c00268_si_002.xlsx-Band_13-T_Gene_name
Genes (248): A2M, A2ML1, ACOX1, ACTN4, ACTR2, ACTR3, ADIPOQ, AHNAK, ALB, ALDOA, ANKRD36C, ANXA1, APCS, APOA1, APOA4, APOB, APOD, APOE, APOL1, APRT, ARG1, ARHGDIA, ARPC1A, ARPC2, ARPC3, ASPRV1, ATP5F1A, ATP6V1B2, AZGP1, C1QB, C1QC, C1S, C3, C4A, C4B, C5, CA2, CALML3, CALML5, CALR, CANX, CAP1, CAPN1, CAPZA1, CASP14, CBR1, CCT2, CCT5, CCT6A, CDC42, CDSN, CFHR1, CFL1, CKAP4, CKMT1A, CLTC, COL1A1, COL1A2, CRABP2, CST1, CST2, CSTA, CSTB, CTSD, DARS1, DBI, DCD, DSC1, DSC3, DSG1, DSP, DYNC1H1, DZIP1, EEF1B2, EEF1D, EEF2, EIF3B, EIF4A1, EIF4G1, ENO1, EPPK1, ERO1A, EVPL, EZR, F12, FABP5, FLG, FLG2, FLNB, FN1, GAPDH, GARS1, GC, GGCT, GLUL, GPI, GSDMA, GSN, GSTP1, H1-5, H4C1, HAL, HMGCS1, HMOX1, HNRNPA2B1, HNRNPK, HNRNPM, HNRNPU, HPR, HPX, HRG, HRNR, HSD17B4, HSP90AA1, HSP90AB1, HSPA5, HSPA8, HSPB1, HSPD1, IDE, IGLL1, IQGAP1, ITIH2, ITIH4, IVL, JCHAIN, JUP, KLK6, KLKB1, LDHA, LGALS3, LGALS3BP, LGALS7, LGALSL, LMNA, LTA4H, LYZ, MBL2, MDH1, MSN, MYH9, MYL6, NACA, NAGK, NAMPT, NARS1, NCCRP1, NDRG2, NOTCH3, NPM1, NT5C3A, OLA1, P4HB, PA2G4, PDIA3, PFN1, PGD, PGK1, PIP, PKM, PKP1, PKP3, PLA2G4B, PLA2G4D, PLEC, PLG, PLS3, PNP, POF1B, POR, PPIA, PPIB, PPL, PRDX1, PRDX2, PRDX6, PSMA1, PSMA2, PSMA5, PTBP1, PTGES3, RAB14, RAB7A, RACK1, RAN, RNH1, RPL12, RPL14, RPL18, RPL22, RPL3, RPL4, RPL6, RPL7, RPL9, RPLP1, RPLP2, RPS17, RPS19, RPS2, RPS23, RPS24, RPS26, RPS3, RPS4X, RPS6, RPS7, S100A11, S100A7, S100A8, S100A9, SAA4, SBSN, SDCBP2, SDR16C5, SERPINA1, SERPINB13, SERPINB3, SERPINB4, SERPINB5, SERPING1, SFN, SH3BGRL3, SHROOM3, SSR1, SULT2B1, TAGLN2, TALDO1, TCP1, TF, TGM1, TGM3, TKT, TPI1, TREX2, TTN, TUBA4A, TXN, TYMP, UBA1, VCP, VDAC2, XRCC5, YWHAB, YWHAE, YWHAQ, YWHAZ, ZFHX4

Column: pr4c00268_si_002.xlsx-Band_14-T_Gene_name
Genes (85): A2M, ACTN4, AHNAK, ALB, ANXA1, APOA1, APOB, APOE, ARG1, ATP5F1A, BLMH, C1S, C2, C3, C8B, C8G, CALML5, CASP14, CDSN, CFL1, CLEC3B, COL1A1, COL1A2, CP, CST1, CST2, CSTA, DCD, DSC1, DSG1, DSP, DZIP1, ECM1, EEF2, ENO1, EPPK1, FABP5, FLG, FLG2, GAPDH, GGCT, GSN, GSTP1, H4C1, HAL, HP, HPR, HPX, HSP90AA1, HSPA8, HSPB1, ITIH2, JCHAIN, JUP, LDHA, LGALS7, LYZ, MYH9, MYL6, NCCRP1, NOTCH3, PFN1, PKM, PKP1, PLEC, PLG, POF1B, PPIA, PPIB, RACK1, RPS4X, S100A7, S100A8, SEMG1, SERPINB4, SFN, SHROOM3, SOD1, TF, TGM1, TGM3, TPI1, TTN, TTR, YWHAZ

Column: pr4c00268_si_002.xlsx-Band_15-T_Gene_name
Genes (65): A2M, AHSG, ALB, APOA1, APOA4, APOB, APOC3, APOE, ARG1, C1S, C3, C4A, C4B, C8A, C8B, C8G, CASP14, CDSN, CFL1, CLEC3B, COL1A1, COL1A2, CP, CST1, DCD, DSG1, DSP, DZIP1, ENO1, F2, FABP5, FLG2, GAPDH, GC, GSN, HBA1, HP, HPR, HPX, HRG, ITIH2, ITIH4, KNG1, LYZ, MUC5B, NOTCH3, PDIA3, PFN1, PLG, PPBP, PRH1, S100A7, S100A8, S100A9, SAA4, SERPINA1, SHROOM3, TAGLN2, TF, THBS1, TPI1, TTN, TTR, TUBA4A, VTN

Column: pr4c00268_si_002.xlsx-Band_16-T_Gene_name
Genes (44): ALB, APOA1, APOA2, APOA4, APOB, APOE, BLMH, C1S, C3, C4A, C4B, COL14A1, CPB2, CST1, DCD, DSG1, DZIP1, ENO1, F2, FGA, FLNA, GSN, H4C1, HP, HPR, HRG, ITIH1, ITIH2, PFN1, PLG, PON1, PPBP, PRG4, S100A8, SERPINA1, SERPINA3, SERPINB3, SERPINB4, SERPINC1, SERPINF2, TF, TPI1, TTR, VTN

Column: pr4c00268_si_003.xlsx-Melon-T_Gene_name
Genes (113): A2M, ACTN4, AHNAK, ALB, ANXA1, APOA1, APOB, APOD, APOE, APOH, ARG1, ATP5F1A, BLMH, C2, C3, C4A, C4B, C7, C8A, C8B, C8G, CALML5, CAP1, CARD9, CASP14, CDSN, CFB, CFHR1, CFI, CFL1, CLEC3B, COL1A1, COL1A2, CPB2, CPS1, CST1, CST2, CSTA, DCD, DSC1, DSG1, DSP, DZIP1, ECM1, EEF2, ENO1, EPPK1, F12, F2, F5, FABP5, FGB, FLG, FLG2, FLNA, GAPDH, GC, GGCT, GSN, GSX2, H4C1, HAL, HP, HPR, HPX, HRG, HRNR, HSP90AA1, HSPA8, HSPB1, JUP, KLKB1, LDHA, LGALS7, LUM, LYZ, MUC5B, MYH9, MYL6, NCCRP1, NOTCH3, PFN1, PGK1, PGLYRP2, PIP, PKM, PKP1, PLEC, PLG, POF1B, PPBP, PPIA, PPIB, PZP, RACK1, RPS4X, S100A7, S100A8, S100A9, SEMG1, SERPINA1, SERPINA5, SFN, SHROOM3, SOD1, TAGLN2, TF, TGM1, TGM3, TPI1, TTN, YWHAZ, ZFHX4

Column: pr4c00268_si_003.xlsx-CAAS1-T_Gene_name
Genes (183): A2M, ACTR2, ADIPOQ, AHNAK, ALB, ALDH2, ALDH3A1, ALDOA, ALMS1, ANKRD36C, ANXA1, ARPC4, ASPRV1, ATP5F1A, ATP5F1B, ATP6V1A, ATRN, AZGP1, BLMH, C3, CALML5, CAPZA1, CARD9, CASP14, CCT2, CCT5, CCT6A, CD5L, CDSN, CFH, CFHR1, CFL1, CLIC1, CLTC, COL1A1, COL1A2, CP, CPS1, CRTAC1, CST1, CST2, CSTA, CSTB, CXorf49, DCD, DSC1, DSC3, DSG1, DSP, DYNC1H1, EEF1B2, EEF1G, EEF2, EIF3B, EIF4A1, ENO1, EPPK1, ERH, EVPL, EZR, FABP5, FLG, FLG2, FLNA, FLNB, GAPDH, GGCT, GGH, GLUL, GSDMA, GSN, GSTP1, H1-5, H4C1, HAL, HMGCS1, HNRNPA2B1, HNRNPM, HP, HPR, HPX, HRG, HRNR, HSP90AA1, HSP90AB1, HSPA5, HSPA8, HSPB1, IDE, INTS12, IVL, JCHAIN, JUP, LDHA, LGALS7, LMNA, LRG1, LYZ, MUC5B, MYH9, MYL6, NAMPT, NARS1, NCCRP1, NDRG2, NOTCH3, NPM1, NUCLEOLIN, NUDT5, ORM1, ORM2, P4HB, PA2G4, PDIA3, PFN1, PGD, PGK1, PIGR, PIP, PKM, PKP3, PLEC, POF1B, PPBP, PPIA, PPL, PRDX1, PRDX2, PRG4, PSMA5, PTMA, PZP, RAB7A, RACK1, RAN, RNH1, RPL12, RPL13, RPL14, RPL18, RPL22, RPL23A, RPL3, RPL31, RPL4, RPL6, RPL9, RPLP1, RPLP2, RPS19, RPS21, RPS3, RPS7, RPS8, S100A7, S100A8, S100A9, SBSN, SDR16C5, SERPINA1, SERPINB3, SERPINB4, SERPINB5, SFN, SHROOM3, TAGLN2, TCP1, TF, TGM3, TKT, TPI1, TPPP3, TREX2, TRIM29, TTN, TTR, TUBA4A, UBA1, VCP, YWHAG, YWHAZ, ZFHX4, ZG16B

Column: pr4c00268_si_003.xlsx-DEAE-T_Gene_name
Genes (148): A1BG, A2M, ADIPOQ, AGT, AHSG, ALB, ALDOA, AMBP, ANKHD1, APCS, APOA1, APOA2, APOA4, APOB, APOC3, APOD, APOE, APOH, APOL1, ATP5F1A, AZGP1, BLMH, BTD, C1QB, C1QC, C1R, C1RL, C1S, C2, C3, C4A, C4B, C4BPA, C4BPB, C5, C6, C7, C8A, C8B, C8G, C9, CARD9, CD5L, CFB, CFH, CFHR1, CFHR4, CFI, CFL1, CFP, CKAP4, CLU, COL14A1, COL1A1, COL1A2, CP, CPB2, CPN1, CPN2, CPS1, CRTAC1, CST1, CST2, DBH, DCD, DSG1, DZIP1, ECM1, ENO1, F11, F12, F13B, F2, F5, FBLN1, FCGBP, FCN2, FCN3, FGA, FGB, FGG, FLG2, FN1, GAPDH, GC, GPLD1, GSN, H4C1, HP, HPR, HPX, HRG, HRNR, IGFALS, IGLL1, INTS12, ITIH1, ITIH2, ITIH4, JCHAIN, KLKB1, KNG1, LCAT, LGALS3BP, LPA, LRRC46, LYZ, MASP1, MAST4, MBL2, NACA, NOTCH3, ORM1, ORM2, PFN1, PGLYRP2, PIP, PLG, PON1, POSTN, PPBP, PRG4, PRH1, PROS1, PZP, S100A8, S100A9, SAA4, SERPINA1, SERPINA3, SERPINA4, SERPINA6, SERPINA7, SERPINC1, SERPIND1, SERPINF1, SERPINF2, SERPING1, SHBG, SHROOM3, TF, THBS1, TNRC18, TNXB, TTN, TTR, VTN, ZFHX4

Column: pr4c00268_si_003.xlsx-AS-T_Gene_name
Genes (328): A1BG, A2M, A2ML1, ACOX1, ACTN4, ACTR2, ACTR3, AGT, AHNAK, AHSG, ALB, ALDOA, AMBP, ANXA1, APCS, APOA1, APOA2, APOA4, APOB, APOD, APOE, APOH, APOL1, APRT, ARG1, ARHGDIA, ARPC1A, ARPC2, ARPC3, ASPRV1, ATP5F1A, ATP6V1B2, ATRN, AZGP1, BTD, C1QB, C1QC, C1R, C1RL, C1S, C2, C3, C4A, C4B, C4BPA, C4BPB, C5, C6, C7, C8A, C8B, C8G, C9, CA2, CALML3, CALML5, CALR, CANX, CAP1, CAPN1, CAPZA1, CARD9, CASP14, CBR1, CCT2, CCT5, CCT6A, CD5L, CDC42, CDSN, CFB, CFH, CFHR1, CFHR4, CFI, CFL1, CFP, CKAP4, CKMT1A, CLEC3B, CLTC, CLU, COL14A1, COL1A1, COL1A2, CP, CPB2, CPN1, CPN2, CPS1, CRABP2, CST1, CST2, CSTA, CSTB, CTSD, DARS1, DBH, DBI, DCD, DSC1, DSC3, DSG1, DSP, DYNC1H1, DZIP1, ECM1, EEF1B2, EEF1D, EEF2, EIF3B, EIF4A1, EIF4G1, ENO1, EPPK1, ERO1A, EVPL, EZR, F11, F12, F13A1, F13B, F2, F5, FABP5, FBLN1, FCGBP, FCN2, FCN3, FGA, FGB, FGG, FLG, FLG2, FLNA, FLNB, FN1, GAPDH, GARS1, GC, GGCT, GLUL, GPI, GPLD1, GSDMA, GSN, GSTP1, GSX2, H1-5, H4C1, HABP2, HAL, HBA1, HGFAC, HMGCS1, HMOX1, HNRNPA2B1, HNRNPK, HNRNPM, HNRNPU, HP, HPR, HPX, HRG, HRNR, HSD17B4, HSP90AA1, HSP90AB1, HSPA5, HSPA8, HSPB1, HSPD1, IDE, IGFALS, IQGAP1, ITIH1, ITIH2, ITIH4, IVL, JCHAIN, JUP, KLK6, KLKB1, KNG1, LCAT, LDHA, LGALS3, LGALS3BP, LGALS7, LGALSL, LMNA, LPA, LRG1, LTA4H, LUM, LYZ, MASP1, MAST4, MDH1, MSN, MYH9, MYL6, NACA, NAGK, NAMPT, NARS1, NCCRP1, NDRG2, NOTCH3, NPM1, NT5C3A, OLA1, ORM1, ORM2, P4HB, PA2G4, PDIA3, PFN1, PGD, PGK1, PGLYRP2, PHLDB3, PIP, PKM, PKP1, PKP3, PLA2G4B, PLA2G4D, PLEC, PLG, PLS3, PNP, POF1B, PON1, POR, POSTN, PPBP, PPIA, PPIB, PPL, PRDX1, PRDX2, PRDX6, PROS1, PSMA1, PSMA2, PSMA5, PTBP1, PTGES3, PZP, RAB14, RAB7A, RACK1, RAN, RNH1, RPL12, RPL14, RPL18, RPL22, RPL3, RPL4, RPL6, RPL7, RPL9, RPLP1, RPLP2, RPS17, RPS19, RPS2, RPS23, RPS24, RPS26, RPS3, RPS4X, RPS6, RPS7, S100A11, S100A7, S100A8, S100A9, SAA4, SBSN, SDCBP2, SDR16C5, SERPINA1, SERPINA3, SERPINA4, SERPINA6, SERPINB13, SERPINB3, SERPINB4, SERPINB5, SERPINC1, SERPIND1, SERPINF1, SERPINF2, SERPING1, SFN, SH3BGRL3, SHROOM3, SSR1, SULT2B1, TAGLN2, TALDO1, TCP1, TF, TGFBI, TGM1, TGM3, THBS1, TKT, TNXB, TPI1, TREX2, TTN, TTR, TUBA4A, TXN, TYMP, UBA1, VCP, VDAC2, VTN, XRCC5, YWHAB, YWHAE, YWHAQ, YWHAZ

Column: pr4c00268_si_004.xlsx-Melon-T_Gene_name
Genes (102): A1BG, A2M, AFM, AGT, AHSG, ALB, AMBP, APCS, APOA1, APOA2, APOA4, APOB, APOC2, APOD, APOE, APOH, APOL1, APOM, AZGP1, C1QA, C1QB, C1QC, C1R, C1S, C2, C3, C4A, C4BPA, C5, C6, C7, C8A, C8B, C8G, C9, CD5L, CFB, CFH, CFHR1, CFHR2, CFI, CLEC3B, CLU, COL1A1, COL1A2, CP, CPB2, CPN2, F11, F12, F13B, F2, F5, FBLN1, FCN3, FGA, FGG, FN1, FXN, GC, GSN, HBA1, HP, HPR, HPX, HRG, IGLL1, ITIH1, ITIH2, ITIH4, JCHAIN, KLKB1, KNG1, LGALS3BP, LPA, LRG1, LUM, ORM1, ORM2, PFN1, PGLYRP2, PLG, PON1, PPBP, PROS1, RBP4, SAA4, SERPINA1, SERPINA3, SERPINA5, SERPINA6, SERPINC1, SERPIND1, SERPINF1, SERPINF2, SERPING1, TAGLN2, TF, THBS1, TMSB4X, TTR, VTN

Column: pr4c00268_si_004.xlsx-DEAE-T_Gene_name
Genes (108): A1BG, A2M, ADIPOQ, AFM, AGT, AHSG, ALB, AMBP, APCS, APOA1, APOA2, APOA4, APOB, APOC2, APOC3, APOD, APOE, APOH, APOL1, APOM, AZGP1, C1QA, C1QB, C1QC, C1R, C1RL, C1S, C2, C3, C4A, C4B, C4BPA, C4BPB, C5, C6, C7, C8A, C8B, C8G, C9, CD5L, CFB, CFH, CFHR1, CFHR2, CFI, CFP, CLEC3B, CLU, COL1A1, CP, CPB2, CPN2, F11, F12, F13B, F2, FBLN1, FCGBP, FCN3, FGA, FGB, FGG, FN1, GC, GPX3, GSN, HBA1, HGFAC, HP, HPR, HPX, HRG, HRNR, IGFALS, ITIH1, ITIH2, ITIH3, ITIH4, JCHAIN, KLKB1, KNG1, LGALS3BP, LPA, LRG1, MASP1, ORM1, ORM2, PGLYRP2, PLG, PON1, PPBP, PROS1, PZP, RBP4, SERPINA1, SERPINA3, SERPINA6, SERPINC1, SERPIND1, SERPINF1, SERPINF2, SERPING1, SHBG, TF, THBS1, TTR, VTN

Column: pr4c00268_si_004.xlsx-AS-T_Gene_name
Genes (111): A1BG, A2M, ADIPOQ, AFM, AGT, AHSG, ALB, AMBP, APCS, APOA1, APOA2, APOA4, APOB, APOC2, APOC3, APOD, APOE, APOH, APOL1, APOM, AZGP1, C1QA, C1QB, C1QC, C1R, C1RL, C1S, C2, C3, C4A, C4B, C4BPA, C4BPB, C5, C6, C7, C8A, C8B, C8G, C9, CD5L, CFB, CFH, CFHR1, CFHR2, CFI, CFP, CLEC3B, CLU, COL1A1, CP, CPB2, CPN2, F11, F12, F13B, F2, FBLN1, FCGBP, FCN3, FGA, FGB, FGG, FN1, GC, GPX3, GSN, HABP2, HBA1, HGFAC, HP, HPR, HPX, HRG, IGFALS, IGLL1, ITIH1, ITIH2, ITIH3, ITIH4, JCHAIN, KLKB1, KNG1, LGALS3BP, LPA, LRG1, LUM, MASP1, ORM1, ORM2, PFN1, PGLYRP2, PLG, PON1, PPBP, PROS1, PZP, RBP4, SERPINA1, SERPINA3, SERPINA6, SERPINC1, SERPIND1, SERPINF1, SERPINF2, SERPING1, TAGLN2, TF, THBS1, TTR, VTN
